Paper: PMC9947507
Gene lists read by software from the paper's tables and supplementary files (Rummagene). Names were converted to human gene symbols, whatever the organism studied; row order is not kept.

Column: fimmu-14-1113312.nxml--Targets
Caption: been well studied and the combination therapeutic strategies in clinical trials are included in **Table 3**  The combination therapy targeting on TAMs in clinical trialsCSF1CSF1RCSF1R-TKICCR2CCR2/CCR5CCR5CD40CD47PI3KTLRTLR7TLR9TLR4TLR8TLR7/8
Genes (10): CCR2, CCR5, CD40, CD47, CSF1, CSF1R, TLR4, TLR7, TLR8, TLR9
